Paper: PMC8118732
Source: Rummagene, which extracts columns of genes from supplementary tables. Genes are given as human symbols even where the study used another organism, and not in the table's order.

Column: JO2021-5564525.nxml--mRNA
Caption: of the 31 genes validated as independent prognostic markers of HCC are given in **Table 3**  The detailed information of eight independent prognostic mRNAs significantly associated with overall survival in patients with hepatocellular carcinomaPAMNUP155GOT2KDELR3PKMNSDHLENO1SRD5A3
Genes (8): SRD5A3 NUP155 NSDHL ENO1 PKM KDELR3 PAM GOT2
